Paper: PMC12048643 (part 6 of 15)
Gene lists read by software from the paper's tables and supplementary files (Rummagene). Names were converted to human gene symbols, whatever the organism studied; row order is not kept.

Column: 44318_2025_409_MOESM3_ESM.xlsx-regulonTargets-FLI1
Genes (1000): A2M ABCA3 ABCA6 ABCA9 ABCC4 ABI3 ACE ACKR5 ACOT11 ACP5 ACVRL1 ADAM15 ADAMTSL2 ADARB1 ADARB2 ADCY4 ADGRA2 ADGRE5 ADGRF5 ADGRG6 ADGRL4 ADORA2A ADPRH ADRB3 AFAP1L1 AFF3 AGFG2 AIF1 AIM2 AKAP13 AKAP19 AKNA AKR1E2 AKT3 ALS2CL ANGPTL4 ANGPTL6 ANKRD37 ANTXR2 AP1B1 AP2A2 APLN APLNR APOLD1 ARAP3 ARHGAP15 ARHGAP18 ARHGAP23 ARHGAP27 ARHGAP29 ARHGAP31 ARHGAP4 ARHGAP9 ARHGDIB ARHGEF1 ARHGEF12 ARHGEF15 ARHGEF2 ARHGEF25 ARHGEF3 ARHGEF6 ARHGEF7 ARID5A ARL4A ARL6 ARPC1B ARRB1 ARSG ART3 ASAP2 ASB9 ASGR1 ATF7 ATG16L2 ATP2A3 ATP7A ATP8A1 ATP8B1 BAALC BACE2 BAIAP2 BATF BCAR1 BCL2 BCL6B BCOR BEND7 BGN BIK BIRC3 BLCAP BMP2K BMP3 BRI3 BTG2 BTK C14orf39 C1GALT1C1 C1QTNF6 C1orf54 C2CD2 C2orf66 C8orf58 CACNG3 CALCRL CALM1 CAMK1 CAMK1D CAMKK1 CAMTA2 CAPN2 CARD10 CARD6 CARTPT CASKIN2 CASP10 CAV1 CAV2 CBFA2T3 CC2D2B CCDC159 CCDC178 CCDC180 CCDC85A CCDC85B CCDC88C CCL20 CCL21 CCL5 CCM2L CCND1 CCNY CCRL2 CCSER1 CD109 CD34 CD40 CD47 CD53 CD58 CD69 CD79B CD81 CD84 CD9 CD93 CDC42EP1 CDH13 CDH5 CDK17 CDKN2D CDX2 CDYL2 CEP68 CEPT1 CFAP92 CFLAR CFP CHRM3 CHST12 CHST15 CHST3 CHST7 CLDN5 CLEC10A CLEC11A CLEC14A CLEC1A CLEC1B CLIC1 CLIP2 CLVS1 CMIP CMTM3 CMTM8 CNR1 CNRIP1 COL15A1 COL25A1 COL4A1 COL4A2 CORO2B CORO7 COTL1 CPB1 CPM CPNE2 CPNE4 CPNE8 CR1 CRACR2A CRACR2B CREB5 CREG2 CRHBP CRIM1 CRIP2 CRMP1 CRTC1 CRYBG3 CSF2RB CSGALNACT1 CSRP1 CTF1 CTNND2 CTTNBP2NL CX3CL1 CX3CR1 CXCL11 CXCL16 CXCL2 CXCL3 CYP1A1 CYRIA CYTH1 CYYR1 DAB2 DAB2IP DACH2 DAPK2 DCBLD1 DCHS1 DCLK2 DDAH2 DEF6 DENND3 DENND4A DEPTOR DGKA DGKH DISC1 DLL4 DNAJC1 DNASE1L3 DOCK11 DOCK4 DOCK6 DOCK9 DOK1 DPEP2 DRAM1 DRAM2 DSCAM DSG1 DUSP18 DUSP7 DYNLT5 DYRK4 DYSF EBF1 EBI3 ECE1 ECM1 ECSCR EDA2R EDEM2 EDIL3 EFCAB14 EFCC1 EFNA1 EFNB2 EGFL7 EHD3 ELF1 ELF4 ELK3 ELOVL1 EMCN EMILIN1 ENG ENO4 ENTPD1 EOLA1 EPHB4 EPHX4 ERG ESAM ESYT1 ETS1 ETS2 EVA1A EVA1B EVA1C EXOC3L1 EXOC3L2 EXOC6 F11R F2R F2RL2 FAM107B FAM110D FAM124B FAM171B FAM178B FAM3D FAM78A FAR2 FAS FAT4 FBLIM1 FBXL20 FCER1G FCGR2B FCGRT FCHO2 FCN3 FERMT3 FES FGD5 FGF11 FGF3 FHIP2A FHL3 FHOD1 FLI1 FLT1 FLT4 FMNL1 FMNL3 FNBP1 FOXO1 FRMD8 FSCN3 FUT1 FUT4 FXYD5 FYN FZD10 GAB1 GAB3 GABPB1 GABRA3 GABRR2 GAD1 GALC GALNT18 GARRE1 GCA GDPD5 GFI1B GFOD1 GGACT GHDC GIMAP1 GIMAP2 GIMAP4 GIMAP5 GIMAP6 GIMAP7 GIMAP8 GIT1 GJA4 GJA5 GJB3 GMFG GNA14 GNAI1 GNAI2 GNAT2 GNG11 GNG7 GPR137B GPR35 GPR39 GPR4 GPR65 GPR68 GPR85 GPRC5B GPSM3 GRAMD1C GRAP2 GRB10 GRIN2D GRK5 GSDMD GSN HAPLN1 HAPLN3 HCLS1 HDAC7 HECA HEG1 HERC1 HEY2 HHEX HIBCH HID1 HIPK2 HIVEP2 HLX HMBOX1 HMCN2 HOMER3 HOPX HPCAL1 HPGD HSPA12B HSPA2 HSPG2 HTR2C HYAL2 ICA1 ICAM1 ICAM2 ICAM3 ID1 ID3 ID4 IER2 IFFO2 IFI16 IFIH1 IGF1 IGFBP2 IGFBP4 IL16 IL18R1 IL1R1 IL27RA IL32 INPP1 INPP5D INPP5K IPCEF1 IQGAP2 IRF2 ISG15 ISM1 ITGA10 ITGA5 ITGA8 ITGA9 ITGAV ITGB2 ITM2B ITPKB ITPR3 ITPRIPL2 ITSN2 JAG2 JAK1 JAK3 JAM2 JAM3 JPH1 JPH4 JUNB KALRN KANK3 KBTBD11 KCNC4 KCNK6 KCNQ1 KCNS1 KDR KIF9 KIT KL KLF10 KLF11 KLF2 KLF3 KLF4 KLF7 KLHL3 KLHL4 KMO LAMC3 LAPTM5 LCP2 LDB2 LENG9 LFNG LGALS8 LHX8 LIM2 LIMCH1 LIMK2 LIMS2 LMBR1L LMO2 LONRF3 LOXL2 LPAR5 LPAR6 LPL LRCH1 LRIG3 LRP11 LRRC36 LRRC4 LRRC8C LST1 LTB LTBR LUZP1 LXN LYL1 LYSMD2 LYZ MAF MAML3 MANSC1 MAP1S MAP3K11 MAP3K3 MAP3K5 MAP3K6 MAP4K2 MAP4K5 MAPK11 MARCHF2 MARCHF4 MARCKS MARK4 MAST4 MBNL2 MCAM MCHR1 MDFI MDFIC MECOM MEF2C MEF2D MEGF6 MEOX2 MEX3B MFNG MGAT1 MICALL1 MIDEAS MINK1 MLKL MMP14 MMP24 MMRN1 MMRN2 MOB2 MOB3C MPL MRC1 MSN MTM1 MTMR14 MTSS1 MTUS1 MYB MYCT1 MYH9 MYL12A MYLK MYO18A MYO1C MYO1E MYO6 MYZAP N4BP3 NAB1 NAGLU NAV3 NBEAL2 NCKAP5 NCKIPSD NCOA3 NECAP2 NEDD4 NEFH NEK3 NEK6 NFATC1 NFIB NFKB1 NFKBIE NHERF2 NHSL2 NID1 NINJ2 NIPAL2 NKAIN2 NKD2 NLGN1 NLK NLRC3 NLRP1 NMI NOL4L NOS3 NOSTRIN NOTCH1 NOVA2 NPDC1 NPR1 NPR3 NR3C2 NR4A1 NR5A2 NRARP NRG3 NRGN NRP1 NRP2 NRROS NT5E NTAN1 NUDT14 NXPH3 OAS3 OIT3 OLFML2A OPCML OR2AG2 OR52N1 OR52N5 OSTF1 OXR1 P2RX4 P2RX7 P2RY1 P2RY6 PALD1 PALM2AKAP2 PAPSS2 PARD3B PARVB PCDH1 PCDH12 PCDH17 PDE2A PDE4B PDE8A PDGFA PDGFB PDLIM1 PDP1 PDZD2 PEA15 PEAK1 PEAR1 PECAM1 PHF19 PHLDB1 PI16 PIEZO2 PIK3C2B PIK3IP1 PIP4K2A PITPNM2 PKN1 PLA2G4A PLAGL1 PLCB2 PLCB4 PLCD1 PLCL1 PLCXD2 PLEKHG1 PLEKHG5 PLEKHO2 PLK2 PLK3 PLPP3 PLPPR2 PLSCR3 PLVAP PLXDC2 PLXND1 PMP22 PNP PPM1F PPP1R13B PPP1R16B PPP1R18 PPP1R1A PPP1R9B PRCP PRDM16 PRDM8 PREX1 PRKCB PRKCH PRKD2 PRND PROCR PRR5L PRRT2 PRX PTCHD4 PTGS1 PTGS2 PTP4A3 PTPRB PTPRE PTPRM PUDP PWWP2B PXDC1 QPCT RAB11A RAB13 RAB30 RAB32 RAB33A RAB3D RAB9B RALA RALB RALGDS RAMP2 RAPGEF1 RAPGEF2 RAPGEF3 RAPGEF4 RAPGEF5 RARA RARG RASAL2 RASGEF1B RASGRP2 RASGRP3 RASGRP4 RASIP1 RASSF2 RCBTB2 RCSD1 RDX RECK RELB RENBP RFTN2 RGL1 RGL2 RGS10 RGS13 RGS3 RGS5 RGS6 RGS7 RHOB RHOC RHOG RHOJ RICTOR RIN2 RIN3 RNASE1 RNASEL RNF144A RNF19A RNF213 ROBO4 RPGR RRAS S100A13 S100A16 S100A3 S100A4 S100A6 S1PR1 SAMD14 SAMSN1 SASH1 SASH3 SCAMP5 SCARB2 SCARF1 SCML1 SCN3B SCN9A SDCBP2 SDCCAG8 SEC14L1 SEC16B SEL1L3 SELE SELL SELP SEMA3G SEMA4C SEMA5B SEMA6A SEMA6C SERPINB1 SERPING1 SGIP1 SGK1 SH2B3 SH2D3C SH2D4B SH3BP2 SH3RF3 SH3TC1 SHANK3 SHC1 SHE SHKBP1 SHROOM4 SIGIRR SIGLEC5 SIPA1 SKAP2 SLA SLC16A13 SLC18A1 SLC18A2 SLC20A1 SLC22A15 SLC26A5 SLC27A1 SLC27A3 SLC29A1 SLC2A9 SLC32A1 SLC35A1 SLC35G2 SLC39A2 SLC43A3 SLC48A1 SLC5A4 SLC8B1 SLC9A9 SLFN14 SMAD6 SMAGP SMTN SMTNL1 SMURF2 SNCA SNCAIP SNCG SNPH SNRK SNX3 SORBS1 SOST SOX18 SOX5 SOX7 SP110 SP6 SPACDR SPNS2 SPTAN1 SPTBN1 SRGAP1 SRGN SRPX SRSF8 SSH2 ST6GAL1 ST8SIA4 STAB1 STARD13 STARD8 STAT3 STAT5A STIM2 STING1 STK10 STON2 STXBP1 SULT1C4 SYNE1 SYNPO SYTL4 TACC1 TACR1 TAL1 TAMALIN TANC2 TAOK2 TAPBPL TBC1D1 TBC1D10C TBC1D8 TBXA2R TCEAL1 TCIRG1 TDRD10 TDRKH TEAD4 TECPR1 TEK TEP1 TFPI TFPI2 TGFB1 TGFB1I1 TGFB2 TGFBR2 TGFBR3 TGM2 THBD THEM6 THEMIS2 THSD1 THY1 TIAM1 TIE1 TIMP1 TIMP3 TIPE1 TIPE3 TJP1 TLN1 TLR4 TM4SF1 TM4SF18 TM6SF1 TMBIM1 TMC6 TMC7 TMC8 TMCC2 TMCC3 TMEM100 TMEM108 TMEM117 TMEM204 TMEM255B TMEM39B TMEM44 TMEM65 TMEM74B TMEM87B TMEM91 TMOD2 TNFAIP1 TNFAIP2 TNFRSF10B TNFRSF11A TNFRSF1B TNFRSF25 TNFRSF4 TNFRSF9 TNFSF10 TNK2 TNS2 TNXB TOR2A TOR4A TPBGL TRIM38 TRIM47 TRIM8 TSC22D3 TSLP TSPAN11 TSPAN14 TSPAN18 TSPAN7 TSPO TYK2 UBALD2 UBASH3B UBE2J1 UNC5B UPB1 USHBP1 USP31 VAMP4 VAMP5 VASH1 VASP VAV3 VEPH1 VPS37B VSIG10 VWA1 VWF WASF2 WIPI1 WSCD1 WSCD2 WWTR1 XAF1 XKR4 XPNPEP1 YES1 YJU2B ZBTB39 ZBTB46 ZC3H12C ZDHHC14 ZEB1 ZEB2 ZNF18 ZNF366 ZNF467 ZNF474 ZNF521 ZNF524 ZNF565 ZNF710 ZNF77 ZNF792 ZNF862 ZNFX1 ZSWIM6 ZYX

Column: 44318_2025_409_MOESM3_ESM.xlsx-regulonTargets-FOS
Genes (222): ABR ACP3 ADAM33 ADAMTS10 ADAMTSL3 AEBP1 AGTR2 AHNAK2 ALCAM AQP6 ARID5B ASIC1 ATF3 ATP1A3 BRINP1 BTG2 C1orf21 C6orf163 CALCOCO1 CAMK2G CASZ1 CBLN3 CBX4 CCL25 CD200R1 CD207 CD248 CD4 CDC42EP5 CDH10 CDK18 CDRT4 CEBPD CILP CIMAP1C CITED2 CLDN5 CNTN1 COL16A1 COL3A1 COL4A2 COLQ COPZ2 CPNE5 CSRNP1 CSRP1 CYFIP2 DKK2 DNAJC4 DSCAML1 DUSP1 EFCAB6 EFEMP2 EGFL8 EGFLAM EGR1 EGR2 EGR3 EHD2 EMP3 ENDOD1 ENTPD3 ERAP1 ERMN FAM107B FAM110B FAM229A FAXDC2 FBXO2 FGD3 FOS FOSB FXYD1 GABRP GCG GOLGA8B GPR20 GPR68 GRIK3 GRIN2A GRIN2B GULP1 HAS1 HCST HOXC10 HOXC6 HOXC8 HTR2A IER2 IGDCC3 IL11RA IP6K3 ISLR ITGAX ITGB7 JAKMIP3 JUN JUNB JUND KAT2B KCNC3 KCNIP2 KCNJ15 KCNK3 KCNQ5 KCP KDELR3 KLF4 KLF6 LAMB2 LOXL4 LSP1 LTBP3 MADCAM1 MAEL MAFA MAFB MAFF MAP3K14 MAP3K8 MCL1 MLN MPPED2 MRC2 MRO MS4A15 MTMR11 MVP MXD4 MYADM MYBPH MYH3 MYO18A MYOG NACC2 NCF2 NDRG1 NDST3 NFKBIZ NLGN1 NOL4 NOS1AP NPAP1 NR4A1 NTMT2 NTRK3 NUP210L P2RX6 PACSIN1 PALLD PALM PAPPA2 PDE6B PDGFRB PDK2 PGM5 PHYHIP PIEZO1 PIEZO2 PLD3 PLD4 PMFBP1 PPARA PPP1R15A PPP3CC PSD PSORS1C1 PTGDS PTHLH RASD2 RGS16 RGS3 SBSPON SCART1 SCN3A SDC3 SEMA4B SERPINA3 SERPINE1 SLC16A3 SLC22A2 SLC39A13 SLC67A1 SLC6A12 SLITRK3 SMIM10L2B SMOX SMPD3 SOCS3 SORCS3 SP8 SPARC SPESP1 SPRY2 SRPX2 STMN2 SYNGR1 SYNPO SYT2 TCEAL1 TFAP2B TIMP2 TMEM63B TNIK TNNT3 TNS1 TP73 TRAF1 TRPC5OS TRPV6 TSC22D1 UBE2H VASN VGLL1 VSTM4 WNT11 XIRP1 YPEL5 ZDBF2 ZFP36 ZFP36L1 ZNF491

Column: 44318_2025_409_MOESM3_ESM.xlsx-regulonTargets-FOSB
Genes (177): ADAMTS15 ADAMTS20 ADAMTSL1 ADCY9 AK5 AKAP4 ALS2CL ANKK1 ANO1 APBB1IP ART4 ATF3 BEAN1 BHLHE40 BHMT BLACAT1 C1QTNF3 C1QTNF7 C6orf52 CASP4 CCNL1 CCR10 CD248 CD47 CD7 CDH18 CDH19 CDKL3 CEBPD CELF6 CFAP69 CHGB CHI3L1 CHRND CHST9 CIITA CIMAP1C CITED1 CITED2 CLMN CLSTN2 CNTN1 COL14A1 CPN1 CPQ CPZ CTHRC1 CTSV CYP2W1 CYP3A7 DDX11 DLG2 DLX6 DRD1 DRP2 DUSP1 EDNRB EGFL6 EGFLAM EGR1 EPYC ETV2 FAM110B FBXO8 FGF19 FICD FIZ1 FLT3LG FOS FOSB FRRS1L FZD9 GABRG3 GAS1 GBX1 GDF7 GRID2 HAS1 HCST HNMT HS3ST4 HTR2A HTRA3 ICAM1 IER2 INMT JUN JUNB JUND KCNQ3 KIRREL3 KISS1 KLF4 KLF6 KLHDC8A KLHL32 KRT5 LATS2 LBHD1 LPIN3 LRFN2 LRRC4C MADCAM1 MAFF MAFK MAP3K8 MCL1 MCOLN2 MCTP2 MGAT4C MGP MOB3C MPZL2 MVP MYADM MYBL1 MYBPH MYL5 MYRIP N4BP2L1 NABP1 NFKBIZ NR4A1 NR4A3 NXPH3 OLR1 OR51E1 PADI2 PAPPA2 PCDHGA7 PFKFB1 PI15 PIK3CG POU3F2 PPP1R15A PTGS2 PTHLH PTPRT PTX3 RASD2 REN RIMS1 RNASEL RPH3AL SERPINA3 SERPINE1 SH2D5 SI SLC25A27 SNAP91 SOCS3 SP100 SRPK3 SRPX2 SST STMN2 TAC3 TAGAP TCEANC TGFBR3 THSD4 TLCD2 TMC4 TMEM229B TMEM238 TMEM95 TPBGL TSHZ1 ULBP3 URAD VSTM4 VSX2 ZBTB7C ZFP36 ZNF280D ZNF853 ZPLD1

Column: 44318_2025_409_MOESM3_ESM.xlsx-regulonTargets-FOSL1
Genes (56): ADGRF5 AP4B1 APLN APOLD1 BMAL1 C1orf94 CDC42BPG CIDEB CSRNP1 DLGAP1 DPH1 DRC7 EPS8L2 FDXR FOSL1 GABBR2 GABRR2 GADD45A GPRASP1 HMOX1 IGIP KCNH5 KCTD13 LGALS8 MAGEB3 MAPT MDM2 NECTIN4 NEFH NPPB PARS2 PEX6 PHLDA3 PTCHD4 PTPRN RAB42 RALYL RIPPLY1 RRM2B SBF2 SESN1 SLC43A3 SPARCL1 SRCIN1 SYNJ2 TIMP4 TM4SF1 TMC3 TMEM229B TNFRSF10B TNFSF10 TRIM4 TRIML2 USH1G ZFAT ZNF383

Column: 44318_2025_409_MOESM3_ESM.xlsx-regulonTargets-FOXA1
Genes (757): ABCA1 ABCA3 ABHD11 ACAD11 ACADSB ACAN ACOX2 ACSM3 ADAM22 ADAMTS19 ADAMTSL5 ADCY6 ADD3 ADGRG1 ADGRG6 ADGRG7 ADGRV1 AFF1 AGMAT AGPAT3 AGR2 AGRN AGXT2 AIG1 AK4 ALDH6A1 ALPL AMOT AMZ1 ANG ANO10 ANO9 ANXA9 AP1S3 APBA2 APELA APOB APOM AQP11 ARHGAP18 ARHGAP26 ARHGAP8 ARHGEF11 ARHGEF19 ARL14 ARL15 ARNT2 ARRDC1 ARSG ASTN2 ATOH7 ATP13A4 ATP2C2 ATP6V1G3 ATP8B1 B4GALNT4 BAIAP3 BCAM BCL2L11 BCL6 BCR BEND5 BEST2 BICDL1 BID BMF BMP6 BMP8A BPIFA1 BTG2 C10orf95 C11orf52 C12orf75 C19orf81 C1RL C1orf210 C5 C8orf34 CACNG1 CADM1 CADM4 CAMK1 CAMK2D CAMK2N1 CAPN9 CAPSL CASKIN1 CBX7 CCDC148 CCDC88C CCSER1 CD24 CD302 CDH1 CELSR1 CELSR2 CEP170B CERS6 CFAP69 CFAP92 CFB CGN CHDH CHRND CHST3 CHST6 CKB CLCF1 CLDN1 CLDN18 CLDN19 CLDN3 CLDN4 CLDN6 CLDN7 CLSTN3 CMTM4 CMTM8 CNBD1 CNKSR2 CNNM2 CNNM3 CNNM4 COBL COL18A1 COL26A1 COL4A1 COL4A5 COL4A6 CPA6 CPN1 CPVL CRABP1 CRACD CRACR2B CRB3 CREBRF CRX CRYM CSPP1 CUBN CXCR4 CXXC4 CYB561 CYB5A CYFIP2 CYP1B1 CYP4A11 CYP4X1 CYP8B1 DBNDD1 DDIT4L DDR1 DENND2C DGKK DHRS11 DHRS3 DIAPH1 DIO2 DMBX1 DMD DMKN DMRTA2 DMTN DNAJC22 DNALI1 DNMBP DOCK8 DPH6 DPP10 DRC10 DRC4 DSP DST DUSP4 ECHDC2 EDA EDARADD EFEMP1 EFNA3 EFNA5 EGFLAM EHF EHHADH EIF2AK3 ELAVL4 ELFN2 ELL2 ELMO3 EMID1 EML5 ENO2 ENPP2 ENPP5 ENTPD5 ENTPD6 EPB41L4B EPCAM EPHA6 EPHX2 EPS8L2 EPS8L3 EPSTI1 ERBB3 ERICH4 ERICH5 ERMN ERO1A ERRFI1 ESRP1 ESRP2 EVX2 EXOC6 EXPH5 EYA1 F10 F11R F2 F2RL1 F3 F7 FAM135B FAM171A2 FAM174B FAM184A FAM20C FAM90A1 FAR2 FBRSL1 FCGRT FETUB FGB FGD4 FGD6 FGFR3 FGFR4 FGL1 FHDC1 FHIP1A FILIP1L FLRT2 FLRT3 FMNL2 FMO5 FN1 FNBP1L FOXA1 FOXA3 FOXG1 FOXI2 FOXJ1 FOXP2 FRAT2 FREM2 FRMD4A FRS2 FRY FSTL4 FUCA1 FUT1 FZD3 FZD5 GABRG1 GALNT7 GAMT GARIN5A GAS6 GATA3 GCA GCH1 GDA GFY GGCX GHR GIPC2 GIPR GJB7 GLB1L2 GLDC GLIS3 GLP1R GLYCTK GNG4 GNGT1 GOLT1A GPC3 GPLD1 GPR160 GPRIN2 GRAMD1B GRB14 GRB7 GRHL2 GRIA3 GRK5 GRM3 GSN GSTA1 GSTA2 GSTO2 HAAO HABP2 HEPACAM2 HERC3 HES1 HESX1 HHEX HIP1R HLCS HMGCS2 HNF1A HNF1B HNF4A HNF4G HOOK1 HOOK2 HPN HPX HS6ST3 HSD11B2 HTR1D HYCC1 HYKK ID1 ID4 IGFBP6 IGFN1 IGSF1 IGSF22 IHH IKZF2 IL18 ILDR1 IMMP2L IQCJ IRF6 IRS2 IRX5 ISL1 ITGA6 ITGB8 ITPR3 KANK1 KBTBD11 KCNA4 KCNH8 KCNK1 KCNS3 KDF1 KIAA1671 KIF12 KIF13B KIT KLHDC9 KLHL3 KREMEN2 L3MBTL3 LAD1 LAMB1 LAMB3 LAMP3 LCN15 LEMD1 LFNG LGALS14 LGALS2 LGALS3 LGI2 LHPP LINGO2 LLGL2 LMO3 LMX1A LPAR1 LRAT LRBA LRGUK LRP5 LRRC27 LRRC31 LRRC8D LRRK2 LRRN1 LRRTM4 LSAMP LSR LUZP2 LY6E LYPD6B LZTS3 MACC1 MAF MAGEL2 MAGI1 MAL2 MANBA MANEAL MAP2 MAP7 MAPK13 MARCHF9 MARVELD2 MARVELD3 MBP MCF2L MCTP1 ME3 MET MFAP2 MFSD6L MGAM MGAT4A MIA2 MICAL1 MNMIP1 MOB3B MPC2 MPP7 MPV17L MROH1 MS4A10 MSLN MTARC1 MTERF4 MUC1 MYH14 MYO3B MYO5B MYO6 MYRIP NCAM2 NCOA2 NEDD4L NEO1 NFE2L3 NID1 NIPAL1 NIPSNAP1 NKX2-2 NOTCH3 NPC1L1 NPDC1 NR1H4 NR5A2 NRXN3 NSUN7 NT5DC1 NXPH3 OCA2 OCIAD2 OCLN OLFML2A OLFML2B ONECUT1 OR8A1 OSBPL10 OTOGL OTX1 OVOL2 P2RY1 PAFAH2 PAH PAPLN PAQR5 PARD3B PATJ PAX9 PCBD1 PCDH15 PCDH8 PCDHAC1 PCSK1N PCSK2 PCSK5 PDE6H PDGFC PDGFD PDYN PDZK1 PHACTR2 PHOSPHO2 PHYHIPL PIEZO2 PIK3CD PISD PITX2 PKDCC PKP3 PLA2G10 PLA2G12B PLA2G6 PLA2G7 PLCD1 PLCG2 PLCXD3 PLD1 PLD5 PLEKHG3 PLEKHG5 PLEKHG6 PLEKHH1 PLGLB2 PLIN4 PLIN5 PLPP2 PLPP3 PLPP6 PLPPR1 PLPPR3 PLXNB1 PLXNC1 PMAIP1 PNPLA3 POC1B POMC POU2AF3 PPDPF PPFIBP2 PPL PPM1H PPP1R21 PPP1R9A PPP4R4 PRDM1 PRDM8 PRDX6 PRIM2 PRKAB2 PRKAR1B PRKG2 PRLR PROM1 PRR36 PRR5L PRR7 PRRG2 PRSS22 PRSS23 PRSS8 PRTFDC1 PSEN1 PTGFR PTPN13 PTPN5 PTPRF PTPRN2 QSOX1 QTGAL RAB11FIP4 RAB25 RAB3B RAB3IP RAPGEF5 RARRES1 RASSF7 RBBP8NL RBM47 RBP4 RDH5 RDM1 REEP6 RFFL RFX6 RGL3 RGMA RGN RHEBL1 RHPN1 RIC3 RIPK4 RIPPLY3 RNASE4 RNF122 RNF128 RNF144B RNF152 RNF213 RNF43 ROBO2 RORA RPH3AL RSPH14 RTN1 RTN3 RTN4RL1 RWDD2A S100A16 SAMD14 SAMHD1 SAT1 SATB1 SBK1 SCAMP5 SCAND3 SCIN SCN7A SEL1L3 SEMA3D SEMA3G SEMA4G SEMA6A SERPINA10 SERPINI1 SH2D3A SH2D4A SH3BGRL2 SH3YL1 SHC2 SHC4 SHH SHISA2 SIM1 SLC13A4 SLC13A5 SLC16A11 SLC1A1 SLC22A3 SLC22A31 SLC25A29 SLC28A2 SLC29A1 SLC37A4 SLC38A11 SLC39A14 SLC39A5 SLC43A2 SLC44A3 SLC44A4 SLC46A1 SLC7A11 SLCO4C1 SLITRK3 SMAGP SMIM10L2A SMIM24 SNTB1 SNX10 SORT1 SOSTDC1 SOX13 SOX14 SOX21 SOX8 SPHK2 SPINT1 SPINT2 SPMIP5 SPOCK2 SPTLC3 SPTSSB ST14 STAP2 STARD10 STEAP1 STEAP2 STK39 STOM STX3 SULT1E1 SVOPL SYK SYTL1 SYTL5 TBX1 TC2N TCF7L2 TCN2 TEKT2 TESK2 TESMIN TFF1 TFF3 TGFBR2 THSD4 THSD7B TICAM1 TINAG TJP3 TLCD1 TLE6 TM4SF4 TMC4 TMEM144 TMEM14A TMEM178A TMEM184A TMEM213 TMEM25 TMEM37 TMEM63A TMEM63C TMEM79 TMEM82 TMEM9 TMPRSS13 TNFRSF19 TNK1 TNNT1 TNRC6C TOB1 TOR4A TOX3 TPD52 TPD52L1 TPPP3 TRIM15 TRIM17 TRIM34 TRIM38 TRIM45 TRIM46 TRIM68 TRPC4 TRPV1 TSPAN12 TSPAN33 TSTD1 TTC3 TTC6 TTR TXNRD3 TYRO3 UGDH UGT8 UNC93A USH1C USP44 VAV2 VIL1 VSNL1 VTN VWA2 VWCE WFDC2 WWC1 XKR7 XKRX XYLT2 ZBED3 ZBTB16 ZDHHC1 ZFP36L2 ZFP62 ZG16 ZMIZ2 ZNF217 ZNF219 ZNF232 ZNF444 ZNF620 ZNF648 ZNF649 ZNF765 ZNF799 ZNF839 ZSCAN1 ZSCAN30

Column: 44318_2025_409_MOESM3_ESM.xlsx-regulonTargets-FOXA2
Genes (781): ABCA1 ABCA3 ABCA7 ABHD11 ABRACL ACAD11 ACBD4 ACBD7 ACSM3 ACY3 ADAM23 ADAMTS19 ADAMTS5 ADCY6 ADD3 ADGRG6 ADGRV1 ADM AFF1 AGL AGO1 AGR2 AGRN ALDH1B1 ALPL AMMECR1 AMOT AMZ1 ANKRD6 ANKS4B ANO10 ANO9 ANXA2 AP1M2 AP1S3 APBA2 APBB2 APELA APH1B APOC1 AREG ARFGEF3 ARHGAP18 ARHGAP22 ARHGAP24 ARHGAP26 ARHGAP27 ARHGAP42 ARHGAP8 ARHGEF16 ARHGEF35 ARHGEF5 ARL14 ARRDC1 ARSG ATP2C2 ATP6V1G3 ATP8A1 ATP8B1 AUTS2 B3GALT1 B3GAT1 B4GALNT3 B4GALT1 BAIAP2L2 BAIAP3 BCAM BCL2L1 BCL6 BCR BEX1 BFSP1 BHLHE22 BID BLACAT1 BMP8A BTBD3 BTG2 C12orf75 C17orf58 C19orf81 C1QTNF1 C1orf115 C5 CA11 CACHD1 CACNA1H CACNA2D4 CACNB3 CADM1 CADM4 CAMK1 CAMK2D CAMK2N1 CAMSAP3 CAPN1 CAPN9 CARD10 CARHSP1 CARMIL2 CARMIL3 CBX7 CCDC190 CCDC88C CCDC92 CCKBR CCNA1 CD200 CD24 CD2AP CD9 CDA CDC50B CDCA7L CDCP1 CDH1 CDH2 CDH8 CDK18 CELSR1 CELSR2 CERS6 CFAP91 CGN CHMP4C CHODL CHRDL2 CHRNB4 CHST6 CHST9 CIMIP5 CKB CLCF1 CLDN18 CLDN19 CLDN3 CLDN4 CLDN6 CLDN7 CMTM8 CNKSR2 CNNM1 CNNM2 CNNM4 CNTN3 COBL COL10A1 COL18A1 COL19A1 COL23A1 COL4A1 COL4A5 COL4A6 CPT1A CRABP1 CRACD CRACR2B CRB3 CRTC1 CRYM CSPP1 CTNND2 CTSH CTSL CTSV CXCR4 CXXC4 CYP26A1 DAB2 DBNDD1 DBNDD2 DDR1 DENND2C DGKK DHRS3 DLX3 DMRT2 DMRT3 DNAJC10 DNMBP DOCK3 DOCK8 DOK6 DPP10 DPP6 DSP DST DTX4 DUSP14 ECEL1 EDA EFNA2 EFNA5 EHHADH ELAPOR1 ELF3 ELK4 ELL2 ELMO3 EMID1 EML5 ENO2 ENPP2 ENPP5 ENTPD2 ENTPD6 EPCAM EPHA1 EPHA4 EPHA6 EPHX1 EPHX3 EPS8L2 ERBB3 ERO1B ERRFI1 ESRP1 ESRP2 ETV5 EVC EXOC6 EXPH5 EYA4 EYS F11R F3 FA2H FADS6 FAM117B FAM169A FAM171A2 FAM174B FAM184A FAM222B FAR2 FARP1 FBLN2 FBLN7 FBXO15 FCGRT FCHO1 FGD4 FGD6 FGF12 FGF13 FGF16 FGF17 FGFR1 FGFR4 FHDC1 FHIP1A FJX1 FLNB FLRT3 FMNL2 FMO5 FN1 FNBP1L FOLR1 FOXA2 FOXA3 FOXI2 FOXJ1 FOXP2 FRAT2 FRMD4A FRS2 FRY FUCA1 FUT9 FZD5 GABRB3 GAL3ST1 GALNT18 GALNT7 GAS6 GATA3 GCA GCNT2 GGCX GHR GIPC2 GIPR GPC1 GPC4 GPR137B GPR160 GPR39 GPR55 GPRC5B GPX2 GRAMD1B GRB10 GRB7 GREB1 GREM1 GRHL1 GRIA3 GRIK2 GRIK3 GRIK5 GRIN2A GRIN2B GRTP1 GSC GSN H2AP HAS3 HEBP2 HES1 HHEX HHIP HIBADH HLCS HNF1B HNMT HOMER2 HOMEZ HOOK2 HS3ST5 HS6ST3 HSBP1L1 HSD11B2 HSPG2 HTR1D HYCC1 ID1 ID4 IDH1 IGF1 IGFBP2 IGFBPL1 IGSF9 IGSF9B IHH IL23A ILDR1 IRF6 IRS2 ISL1 ITGA6 ITGB8 ITIH5 ITPR3 JADE3 JMY JPH3 JUND KANK2 KCND1 KCNF1 KCNJ16 KCNJ2 KCNK1 KCNK12 KCNN1 KCNV1 KHDRBS3 KIAA0040 KIF12 KIF13B KIF19 KIF1A KIT KITLG KIZ KLHDC9 KLHL14 KLHL3 KREMEN2 KRT19 KRTDAP LAD1 LAMA3 LAMB1 LEFTY1 LFNG LGI2 LHPP LIMCH1 LIN28A LLGL2 LMBRD1 LMNTD2 LMTK3 LMX1B LONRF1 LRBA LRP5 LRRC37B LRRC38 LRRC75B LRRC8B LRRN1 LSR LY6E LYPD6B LZTS3 MAF MAGEL2 MAL2 MAML3 MAN2A1 MANBA MAP2 MAP2K6 MAP3K9 MAP7 MAPK10 MARCHF2 MARCHF9 MARVELD2 MARVELD3 MCF2L ME2 MEGF6 MFAP2 MFAP3L MFSD6L MGAT4A MGAT5 MICAL1 MOBP MPC2 MPPED1 MRAP2 MREG MROH1 MTARC1 MTCL1 MTERF4 MTSS1 MTUS1 MYCL MYO3A MYO5C MYO6 MYOG NBEAL2 NBL1 NCOA2 NDNF NECAB2 NEDD4L NEO1 NFATC1 NFE2L3 NIPSNAP1 NKX2-1 NKX2-3 NMU NOSTRIN NOTCH3 NOTUM NOVA1 NR1H3 NRARP NRCAM NRXN3 NTF3 NUDT14 NUP210 OCIAD2 OCLN ONECUT1 OR8A1 OTOG OVOL2 P2RY1 P2RY2 PABIR3 PAIP2B PAMR1 PAPLN PAQR5 PATJ PCBD1 PCDH1 PCDH15 PCDHGA11 PCSK6 PCSK9 PDE6C PDLIM1 PDX1 PDZK1 PEG10 PER2 PGCKA1 PHACTR2 PHF21B PIGV PIK3C2A PISD PKP3 PKP4 PLA1A PLCH1 PLCXD3 PLD5 PLEKHB1 PLEKHG5 PLEKHH1 PLK2 PLPP2 PLPP3 PLPPR1 PLPPR3 PLXNA4 PLXNB1 PLXNC1 POLL POMC POU2F2 PPFIBP2 PPL PPM1H PPP1R16B PPP1R21 PPP1R3B PPP1R42 PPP2R2B PPP2R5A PRIM2 PRIMA1 PRKAB2 PRKCA PRKCD PRKCZ PRODH2 PROM1 PROSER2 PRR15L PRR19 PRR36 PRR5L PRRG4 PRSS22 PRSS8 PSEN1 PSIP1 PTGR1 PTPN12 PTPN13 PTPN5 PTPN6 PTPRF PTPRJ PXDN PXK QSOX1 RAB11FIP4 RAB15 RAB17 RAB20 RAB25 RAB3B RAB3IP RALGPS1 RASGEF1B RASGRP1 RASSF6 RASSF7 RBBP8NL RBFOX1 RBM47 RCAN3 REEP2 RFFL RFX6 RGL3 RGMB RGS14 RGS6 RHBDL3 RHPN1 RHPN2 RIC3 RIPK4 RIPPLY3 RND1 RND2 RNF152 RNF213 RNPEPL1 RPRM RTN1 RTN3 RTN4R S100A10 S100A14 S100A16 SACK1E SACK1F SACK1G SALL1 SALL4 SAMD11 SAMD12 SAMD14 SAMHD1 SAT1 SATB1 SBK1 SCAI SCAMP5 SCN7A SCN8A SCNN1A SDC3 SEL1L3 SEMA3G SEMA4A SEMA4D SEMA6A SERINC2 SERPINI1 SEZ6L SFRP1 SH2D4A SH3D19 SH3GLB2 SH3YL1 SHB SHF SHH SHTN1 SIGIRR SIX3 SLAIN1 SLC12A8 SLC13A2 SLC13A3 SLC16A10 SLC16A11 SLC24A2 SLC24A4 SLC25A29 SLC26A9 SLC29A1 SLC37A4 SLC44A1 SLC6A6 SLC6A8 SLC7A11 SLCO5A1 SMAD9 SMAGP SMPDL3B SMS SNAI3 SNTB1 SOCS6 SP5 SPATA6 SPINT1 SPINT2 SPMIP5 SPOCK2 SPRED1 SPRED2 SPRY1 SRCIN1 SSBP3 SSTR2 SSUH2 ST8SIA6 STAMBPL1 STARD10 STK32A STOM STX3 STXBP2 SUCNR1 SUSD4 SYN1 SYTL5 TBC1D14 TBC1D8 TC2N TCF7L2 TCN2 TCP11L1 TEF TEKT2 TESMIN TFB1M TGIF1 TJP3 TLCD1 TLE1 TLE2 TM7SF3 TMC4 TMC5 TMEFF1 TMEM108 TMEM123 TMEM125 TMEM144 TMEM14A TMEM178A TMEM37 TMEM63A TMEM87B TMEM9 TMEM92 TMPRSS11B TMPRSS2 TMPRSS9 TNFRSF19 TNNT1 TNRC6C TNS3 TOR4A TOX2 TOX3 TP63 TPD52 TPD52L1 TPPP3 TRAF5 TRIM17 TRIM2 TRIM36 TRIM71 TRPC4 TRPC5 TRPM2 TRPM6 TRPV6 TSKU TTC29 TTC3 TVP23A TXNRD3 TYRO3 UGDH UGT8 UNC93A UPK3A USP44 USP54 VANGL1 VASP VAV2 VCAN VEGFA VEPH1 VEZT VIL1 VILL VPS37D VSNL1 VWA2 VWF WASF3 WDR44 XIAP XKR6 XYLT2 ZBED3 ZBTB16 ZC3H12B ZDHHC2 ZFP36L2 ZFP62 ZIC2 ZMIZ2 ZNF165 ZNF217 ZNF232 ZNF48 ZNF600 ZNF613 ZNF649 ZNF75D ZNF853 ZNF860 ZSCAN10 ZSWIM4

Column: 44318_2025_409_MOESM3_ESM.xlsx-regulonTargets-FOXA3
Genes (169): ABHD11 ADD3 AGRN AHNAK AMBP ANO9 ANXA2 APBA2 ARHGAP18 ARHGAP24 ARHGAP8 ATOH1 B3GAT1 BICDL1 C19orf81 C2CD4D C5 CACNB3 CADM2 CAMK2N1 CAMSAP3 CAPN9 CDH12 CDH8 CDKL5 CELSR1 CFAP92 CNKSR2 COBL COL19A1 COL4A1 COL4A6 CORO1A CRB3 CTSH CXCR4 CYP4X1 DENND2C DGKK DLX3 DNAJC1 DNMBP ELAVL4 EMID1 EML6 ENPP2 EPCAM EPHA6 ERLN ERRFI1 ESRP1 ESRP2 EXPH5 F11R FAM171A2 FAM184A FGD6 FGFR1 FGFR4 FJX1 FOXA2 FOXA3 FRAT2 FRRS1L FRY FZD5 GALNT4 GARIN1A GAS6 GATA3 GRB7 HAAO HHIP HNF1B IGFBP6 IHH KIF12 KLF5 KRT19 LFNG LIMCH1 LLGL2 LXN LYPD6B MAL2 MARCHF9 MARVELD2 MCF2L MRAP2 MTARC1 MUC6 MYRIP NDNF NECAB2 NFATC1 NPC1L1 NRCAM OCLN PAMR1 PAPLN PAQR5 PATJ PCBD1 PLCG2 PLCXD3 PLD1 PLEKHG5 PLPP3 PLPPR1 PPFIBP2 PPL PRKCD PTPN5 PTPRJ QTGAL RAB37 RASSF10 RASSF7 RGS7BP RNF144B RORA S100A10 S100A16 SACK1E SCNN1A SEMA3G SERPINA1 SERPINA6 SLC16A10 SLC29A1 SLC39A14 SLC40A1 SLC7A7 SMAD9 SMAGP SMOX SPINT2 SPON2 SSBP3 STK32A STMN2 STX3 STXBP5L SYNJ2 TJP3 TM4SF4 TMEM125 TMEM266 TMEM9 TNIP3 TNRC6C TOX3 TRAF5 TRIM17 TRPC4 TTBK1 TTC29 TTYH1 UGT8 VASN VAX1 VEPH1 VIL1 VILL VSNL1 VWA5B2 ZBTB16 ZBTB38 ZNF232

Column: 44318_2025_409_MOESM3_ESM.xlsx-regulonTargets-FOXC1
Genes (159): ADAM23 ADCY8 ADGRG2 ADGRL2 ALDH1A2 ALX1 AMOT ASAP2 ASB9 ASTN2 AUTS2 B3GALT1 BARHL2 BCOR BDH1 BMP2 BMPR1B BOC C1QTNF1 CADM1 CADM3 CADPS2 CD226 CDH18 CDH20 CECR2 CHGA CHRDL1 CHST9 CNKSR3 COL2A1 CPT1A CTNNA2 CXXC4 CYP1B1 DACT1 EBF2 EBF4 EFNA5 EMP1 EYA1 EYA2 FAM174B FGF10 FIBCD1 FN1 FOXC1 FOXC2 FOXL1 FZD3 FZD5 GALNT14 GBX2 GJA1 GNAI1 GNAL GNAO1 GRIK2 GRM1 GRM3 HAS3 HECA HS3ST2 IGFBP2 IRX1 IRX5 ISL1 ITPR1 KAZN KCNJ2 LBH LHX1 LHX9 LRIG1 LRIG3 LRP1B LRRC75A LYPD6B MAML3 MAP2 MBTD1 MCC MYO1E NBPF3 NEO1 NKX2-3 NPTX2 NR5A1 NRARP NRXN3 NXPH3 OLFML2A OTX1 OTX2 PARD3B PAX9 PCDH19 PHC2 PLCB1 PODXL2 POU4F1 PPP3CA PRDM1 PRKG1 PRR7 PRRT2 PTPRG PTPRS RAP2B RFFL RFTN1 RGMA RGS17 RNF152 ROBO1 RORA SALL1 SALL2 SALL3 SAMD12 SAMD3 SASH1 SCD5 SCX SDC1 SEMA5B SFRP2 SGK2 SH3RF1 SHROOM4 SIX1 SIX4 SLC14A2 SLC35F3 SLCO1A2 SLITRK5 SMAD9 SOX21 SPOCK3 SPRY1 STOX1 SULF1 SYNE1 SYT14 TAOK3 TBR1 TBX1 TEX15 TGIF1 THRB TMEM132E TRHDE UGT8 WASF3 ZBTB18 ZFP36L2 ZIC2 ZIC3 ZIC5

Column: 44318_2025_409_MOESM3_ESM.xlsx-regulonTargets-FOXC2
Genes (130): ABR ADAM11 ADAMTS12 ADCY5 ADGRB2 ADRA1B AGRN AHDC1 AHNAK2 AMER2 AMER3 ANK1 AQP6 ARHGEF2 ARVCF ASS1 B3GLCT BFSP1 BGN BLCAP BMPER BOC BRINP1 C10orf71 C1QTNF1 CADM1 CD82 CDH22 CECR2 CFH CHGA CHST9 CNTFR COL13A1 COL16A1 COXFA4L2 CPLX2 CRABP2 DDIT4 DRD2 DTX1 ECE1 ELMO1 EPHB3 EPHB6 EPO F13A1 FAM131C FGFR3 FOXC1 FOXC2 FOXL1 FOXP1 GLI3 GPSM1 HAS2 ID3 IER5L IFFO2 IL17RD INSM1 IQGAP2 IQSEC2 ITPR1 KCNAB2 KCNN1 KIF17 KRT80 LIX1 LOXL1 MACROH2A2 MAP1B MAPK10 MEIS1 METRN MICALL2 MLXIPL MMP17 MN1 MYCN NAV1 NKX3-1 NRG1 NRGN NRXN3 NXPH3 OLFM2 OLFM3 OLFML2A PAK6 PCED1B PDE4C PDGFRB PGF PIEZO1 PLCE1 PLD1 PLEKHA1 PPP1R1B PRKD1 PROX1 PRRX2 PTPRS RARB RET ROBO3 RTN4R RXRA SALL1 SDC4 SDK2 SEMA3E SEMA3F SEMA5B SFMBT2 SLC5A6 SLC9A3 SLCO1A2 SMOC1 SNED1 SPHK1 TBX1 TGFBI TMEM132C TNNT3 TP73 TUNAR UNC5A ZIC3 ZNF423

Column: 44318_2025_409_MOESM3_ESM.xlsx-regulonTargets-FOXD1
Genes (43): ADAMTSL3 ALDH1A2 ARHGAP15 BMPR1B CCDC181 CDCP1 COXFA4L2 CYP46A1 EBF3 EDN3 EGF EIF4E3 FRAT1 GABRB2 GAL3ST3 GLRA2 GREM1 HOXA10 HOXA11 HOXB13 INHBA KLC3 LAMC2 MAPK10 NR1D1 NRK PCDH11X PRCD RAPGEF4 RASGRF2 RASSF9 RET SERTAD4 SFR1 SGMS2 SLC19A3 SLC6A2 SLC9A3 SOHLH2 TBX1 TLX1 TMEM100 TRHDE

Column: 44318_2025_409_MOESM3_ESM.xlsx-regulonTargets-FOXF1
Genes (266): ABTB2 ACAN ACE ACKR3 ADAMTS13 ADAMTS4 ADAMTS9 ADAMTSL2 ADORA1 ADRA2C AFAP1L2 AFF3 AHNAK AMOTL1 ANGPTL6 ANKH ANKS1A ANO1 APLNR AR ASS1 ATF3 ATOH8 ATP8A1 ATRNL1 BAG3 BAMBI BCAR3 BDNF BIK BIN1 BMP4 BNC2 BOK CACNG4 CACNG8 CBLN1 CD24 CD4 CDC42EP4 CDH10 CDH11 CDX1 CDX2 CEBPB CENPE CEP85L CGNL1 CHSY1 CKB COL26A1 COL5A1 COL6A1 COL6A3 CPNE5 CTIF CTNND2 CYGB DAB2 DDR2 DISP3 DOK4 DUSP8 E2F8 EHD2 ELF3 ELN EML6 EN1 ENOX1 EPB41L5 EPHA7 FABP5 FAM110B FAM43A FAM89A FBN1 FGF19 FGF3 FGFR2 FLCN FOSL2 FOXF1 FOXF2 FST FUT8 FUT9 GABRA2 GAD1 GADD45G GATA2 GATA3 GLI1 GLI3 GNB4 GPR20 GPR55 GREB1L GRIN2A HAND1 HCN4 HDAC4 HECW2 HEY2 HIC1 HIC2 HLX HOXB2 HOXB3 HOXB4 HOXB5 HOXB6 HOXB7 HOXB8 HOXC9 HRH2 HS3ST1 HUNK ICAM1 ID2 IGDCC3 IGFBP4 IGSF3 INSIG1 IRF1 IRS1 JADE1 JDP2 KBTBD8 KCNC4 KDM6B KIF26A KLF13 KLF5 LEF1 LHX8 LIN28B LRRC32 LYPD6 MAPT MBNL3 MID1 MMP2 MRC2 MSX1 MSX2 MYC MYCN MYO10 MYO1B NACC2 NAV2 NCAM1 NHSL3 NIN NKX6-1 NMI NPY1R NR0B1 NRXN3 NTM NUAK1 OAF PABPC5 PAK1 PALM PAQR8 PAX2 PCDH17 PCDH18 PCDHGC3 PDCD4 PELI2 PID1 PJA1 PKNOX1 PKNOX2 PLD2 PLEKHA6 PLEKHG3 PLPPR5 PNPLA6 PRDM6 PRKCE PRMT2IP PRNP PROM1 PRRX1 PRTG PSD PTCH1 PTGIS PTGR3 PTPN21 PYGO1 RALYL RASA3 RASSF8 RGS7BP RHBDF1 RHOU RNASEH2B RND3 RPP25 SAMD5 SAP30L SATB2 SCARA3 SDC4 SEMA3C SEMA4B SEMA6A SEMA6D SETBP1 SH3BP4 SH3PXD2A SHISA8 SLC19A3 SLC25A37 SLC45A3 SLC6A9 SLC9A7 SMAD3 SMARCA2 SNAI2 SOCS2 SP9 SPON1 SYDE2 SYN2 TANC1 TAPT1 TBL1X TBX3 TCF21 TCF4 TEAD1 TENM4 TLE1 TLE3 TLE4 TMEM200A TMEM51 TNPO1 TRIB2 TRIM8 TRPS1 TRPV2 TSHZ1 TSHZ3 TTC9 UNC5B UST VASN VEGFA WBP1L WDFY3 WIPF1 WNT11 XAF1 ZCCHC24 ZFP36L1 ZMIZ1 ZNF366 ZNF503 ZNF516

Column: 44318_2025_409_MOESM3_ESM.xlsx-regulonTargets-FOXF2
Genes (48): ADAMTS2 ADAMTS8 ALAS1 BLOC1S5 CBFA2T3 CCDC120 CDIP1 COL9A1 CYSLTR2 FOXF2 GDAP1L1 GPATCH8 GPX3 HAUS4 IL1RAP KCNJ8 LRCH1 MYO16 MYO6 NPAS4 NPFFR2 PDE1A PRL PTCHD4 RANBP17 RGS7BP RND3 SLC16A3 SMAD9 SPON1 STOX2 STS STXBP6 SUSD6 SYT13 SYTL2 TMEM108 TMEM116 TRPM3 TTLL7 TWIST2 UBAP2 USP13 VAMP1 WNT6 ZBTB5 ZNF382 ZNF774

Column: 44318_2025_409_MOESM3_ESM.xlsx-regulonTargets-FOXG1
Genes (77): ABHD17C AKT3 ANKRD17 ARL8A ARPC1B BCL2L1 BGN BLOC1S1 BTF3L4 BTG1 CAMK2G CAPN6 CAV1 CFL2 CXCL12 DOCK5 DTNBP1 EEF2K EEIG2 EHD1 EIF3A EPDR1 EXT1 FAM20C FBXL17 FICD FOXG1 GAS7 GNAO1 IGIP LGALS1 LGALSL LMNA MAN2A2 MBNL1 MID2 NAA30 NBL1 NDEL1 NFKB2 NISCH NTN1 OSBP PAFAH1B1 PITPNA PITPNM2 PKD1 PLSCR3 PPP1CC PPP1R9B PRKCD RAB1A RTN4 SERTAD2 SETD1B SGMS1 SPRED2 SPRYD3 STEAP1 SULF2 TAF4 TIMP2 TMEM59 TNS2 TRIM8 TULP4 TWIST1 UAP1L1 UBE2B UQCC2 YPEL5 ZCCHC24 ZFP91 ZFTA ZNF622 ZNF706 ZNF787

Column: 44318_2025_409_MOESM3_ESM.xlsx-regulonTargets-FOXJ1
Genes (28): BEX2 CACNA2D3 CCDC112 CCDC60 CDC42BPG CFAP44 CFAP69 CHST3 CROT CTSE DDIT3 DLGAP1 DSE EDEM1 FDXR FOXJ1 GAS2L1 KIF1A LRRC23 OSCP1 PER2 PLXNA3 PLXNB1 PPM1D RAB36 TMEM53 TRIM62 ZNF654

Column: 44318_2025_409_MOESM3_ESM.xlsx-regulonTargets-FOXJ3
Genes (31): ADM ARMC12 ARRDC4 BCL6 CAMKK1 CFAP91 CYSLTR2 DRC3 FGD3 FOXJ3 FOXP2 GLRA3 IL2RG KBTBD11 NALCN NCAN NOVA1 OR52H1 PIGZ PLSCR5 PLXNA4 PTPN3 PYGO1 SDR9C7 SERTM1 SLFN12L SNPH ST14 TBC1D30 TMEM266 TRIM47

Column: 44318_2025_409_MOESM3_ESM.xlsx-regulonTargets-FOXK1
Genes (132): ACTN2 ADGRB3 ADPRHL1 ADRA1D ANGPTL4 ANTXR2 ARFGEF1 ATP1B1 BACE2 CA8 CACNA1C CACNB2 CARMIL3 CBX8 CCDC181 CCDC191 CD247 CDC25C CEP170B CKMT2 CLYBL CMYA5 COL3A1 COX6A2 CPEB3 CREB5 DCUN1D4 DDIT4L DHX8 DIRAS1 DYNLT5 FADS3 FAM110A FHL2 FITM1 FMNL2 FMOD FOXK1 FRY GALNT13 GPRIN3 HIPK3 IFT140 IGFBP3 IGSF9B ITGA11 KATNIP KBTBD8 KCNF1 KCNIP2 KLHL3 KLHL30 KLHL31 LGALS3 LMO2 LRP1B LRRC10 LRRTM3 LSAMP MASP1 MB MICU3 MIMS2 MINK1 MTURN MYL3 MYOM2 MYPN MYZAP NBPF1 NCOA3 NEXN NFATC2 NFKBID NKX2-8 NPTN NSMCE2 PEAR1 PEMT PLD1 PLEKHH1 PLSCR4 POPDC2 PPP1R14C PRKAR2B PRKCE PTGR3 RAB6A RELN REV3L RGS6 RHBDF1 RIMS4 RORC RYR2 SATB1 SCD5 SENP7 SGK3 SGPL1 SHC2 SLC22A2 SLIT2 SLN SMARCA2 SMG7 SPEG STOX2 SYNPO2 TGFB3 TGFBR2 TGM3 TMEM100 TMEM116 TMEM17 TMEM187 TNFRSF19 TNNC1 TNNT2 TPBG TRIM63 TSPAN7 TTYH2 VCAM1 VGLL4 VLDLR VPS16 WDR26 WDR81 WWP2 ZBTB7C ZNF618

Column: 44318_2025_409_MOESM3_ESM.xlsx-regulonTargets-FOXO1
Genes (24): ANKS1B AP1S2 CER1 CSMD2 DKK4 ENC1 EOMES ERBB4 GAB2 GRPR KCNJ5 LHX1 LRIG1 NXPH4 PDE2A PTCHD1 SEZ6 SLC46A3 SLC8A2 SULF2 TENM2 TLE2 TMOD1 ZBTB7C

Column: 44318_2025_409_MOESM3_ESM.xlsx-regulonTargets-FOXO3
Genes (38): ABTB1 ATF3 C11orf96 C2CD4D CCDC89 CDCP2 CDKL2 CH25H CHRM1 CSGALNACT1 DDIT3 DNAAF3 EBF3 FANK1 FBXL8 FOXO3 GABRE GLRA1 HRK IL23A IRS2 NDRG4 OR52B2 PARD3B PAX6 PDGFB PENK PNLDC1 RCVRN S100A3 SCUBE3 SLC1A6 SLC32A1 TAC1 TMEM130 VSTM2A WNT9A XKR9
